Paper: PMC9948080
Gene lists read by software from the paper's tables and supplementary files (Rummagene). Names were converted to human gene symbols, whatever the organism studied; row order is not kept.

Column: Table_1.xls-Sheet1-ADAM28
Caption: cell types in the tumor microenvironment based on the validated gene signature matrix ( **Supplementary Table S1**)  Click here for additional data file
Genes (26): ABCC4, ABHD3, ACAP1, ACP5, ACTN4, ADRM1, AIM2, AKT3, APOC1, ASB2, ATM, B3GAT1, BTN2A2, CBX6, CCR2, CD22, CD33, CD70, CD72, CLEC10A, EBI3, GIPR, GTF3C1, IL17A, LILRB2, MPPED1

Column: Table_1.xls-Sheet1-CD180
Caption: cell types in the tumor microenvironment based on the validated gene signature matrix ( **Supplementary Table S1**)  Click here for additional data file
Genes (26): ADAM12, AHNAK, AHSA1, APOL3, AQP9, AXL, BIRC3, C1QC, CASP3, CD101, CD14, CD300C, CDK5R1, CEACAM3, CEACAM8, CLEC5A, CSF1R, CSRP2, CYBB, DAB2, DUSP4, GZMB, IL17RA, IRAG2, LAMP3, TBX21

Column: Table_1.xls-Sheet1-CD79B
Caption: cell types in the tumor microenvironment based on the validated gene signature matrix ( **Supplementary Table S1**)  Click here for additional data file
Genes (25): ADAM8, ADCY9, ADCYAP1, ARHGAP10, BRIP1, BST2, BTN3A2, C1GALT1C1, C2CD4A, CASQ1, CD109, CD14, CD2, CD300E, CTNS, DAPK1, DDX17, FOSB, FOXJ1, FOXP3, HPSE, IDO1, KIR2DL3, NIBAN3, PDCD1

Column: Table_1.xls-Sheet1-BLK
Caption: cell types in the tumor microenvironment based on the validated gene signature matrix ( **Supplementary Table S1**)  Click here for additional data file
Genes (25): ADA2, AHCYL2, AQP3, ATP10D, BCL6, C1orf54, C2CD4B, CCL20, CCT6B, CD163, CD300E, CD86, CDH2, CMA1, CNPY3, CSF3R, DLC1, F13A1, FCRL1, HIGD1A, ITGA4, KIR2DS1, OAS3, RRAD, RRP12

Column: Table_1.xls-Sheet1-CD19
Caption: cell types in the tumor microenvironment based on the validated gene signature matrix ( **Supplementary Table S1**)  Click here for additional data file
Genes (26): ALCAM, C3AR1, CA2, CARD8, CCL1, CCL4, CD200, CD300C, CD37, CLEC6A, CNPY4, CPA3, CRTAM, CXCR4, DARS1, DNAJC12, FABP4, FCAR, FCER1G, FCRL3, GPR183, IDH3A, KIR2DS5, L1CAM, PGGHG, XCL1

Column: Table_1.xls-Sheet1-MS4A1
Caption: cell types in the tumor microenvironment based on the validated gene signature matrix ( **Supplementary Table S1**)  Click here for additional data file
Genes (24): B3GALNT1, BMI1, CCL18, CCL5, CCR5, CD300E, CD3D, CD83, CPVL, CREB1, CSF2RA, CTSG, DOCK9, DRC2, DUSP6, FCGR2A, FCGR3B, FCRL5, IL3RA, KIR3DL1, LIPA, NR4A3, PLA2G6, VASH1

Column: Table_1.xls-Sheet1-TNFRSF17
Caption: cell types in the tumor microenvironment based on the validated gene signature matrix ( **Supplementary Table S1**)  Click here for additional data file
Genes (25): BBS12, BZW2, CCNB1, CD160, CD209, CD3E, CD84, CD93, CEACAM3, CRTC2, CSF1R, CTSZ, EGR2, EXOSC9, FCGR2B, FCRLA, FGF7, GNAI1, KIR3DL2, LRP1, MADD, MAGED1, NR0B1, SLC7A8, ST3GAL6

Column: Table_1.xls-Sheet1-GNG7
Caption: cell types in the tumor microenvironment based on the validated gene signature matrix ( **Supplementary Table S1**)  Click here for additional data file
Genes (25): BST1, CCR7, CD33, CD3G, CD55, CD63, CRTC3, CXCL1, DEPDC5, ELANE, EREG, EZH2, F13A1, FCGR3A, FGF2, FKBP4, FPR1, FZD2, HDAC9, IL17C, KIR3DS1, LAMP3, LRRC42, MARCHF6, NUCB2

Column: Table_1.xls-Sheet1-MICAL3
Caption: cell types in the tumor microenvironment based on the validated gene signature matrix ( **Supplementary Table S1**)  Click here for additional data file
Genes (25): CD151, CD36, CD69, CFLAR, COL4A1, CSF2, CYTH1, DUSP2, FERMT3, FPR2, FPR3, GDE1, GLUD1, GPR18, GSTT1, HVCN1, IL17F, MARCO, MS4A2, MS4A6A, NRP2, OFD1, PDE6C, SPON2, TRAPPC9

Column: Table_1.xls-Sheet1-SPIB
Caption: cell types in the tumor microenvironment based on the validated gene signature matrix ( **Supplementary Table S1**)  Click here for additional data file
Genes (25): ALPL, CD47, CD8A, CDK5, CEBPA, CMKLR1, CYLD, DAXX, ESCO2, GATA2, GM2A, GPSM3, GUCA1A, HAMP, IL17RC, IL21R, IL34, KLRC1, LPCAT4, MMP12, NAGA, OGT, OSBPL1A, PKD2L2, RUBCN

Column: Table_1.xls-Sheet1-PNOC
Caption: cell types in the tumor microenvironment based on the validated gene signature matrix ( **Supplementary Table S1**)  Click here for additional data file
Genes (24): ADA2, CD48, CETN3, CXCR1, DAPP1, DGKH, ELMO2, ETS1, FUT4, GPR65, GUSB, HPGDS, IL10RB, IL17RE, IL18BP, IL1B, MNDA, NCF1, NCOA4, PDE4B, PDIA4, S1PR5, SLC37A2, TACSTD2

Column: Table_1.xls-Sheet1-FCRL2
Caption: cell types in the tumor microenvironment based on the validated gene signature matrix ( **Supplementary Table S1**)  Click here for additional data file
Genes (22): CD52, CLEC10A, CSE1L, CXCR2, DLL4, EXO1, FCRL6, FYN, HDC, ICAM2, IL1RN, IL23A, IL4R, IL5RA, KLRF1, LILRB4, MMP12, MRC1, NEFL, PHLDA1, SERTAD2, TTC38

Column: Table_1.xls-Sheet1-BACH2
Caption: cell types in the tumor microenvironment based on the validated gene signature matrix ( **Supplementary Table S1**)  Click here for additional data file
Genes (22): CD53, CLEC4A, DPYD, EXOC6, FLT3LG, GEMIN6, GLIPR1, HPGD, IL32, ILDR1, ITGAL, KCNJ15, LGALS1, MS4A6A, NOL11, P2RY10, P2RY14, PDGFRL, PLA2G4A, PMEPA1, SIRPA, SYT17

Column: Table_1.xls-Sheet1-CR2
Caption: cell types in the tumor microenvironment based on the validated gene signature matrix ( **Supplementary Table S1**)  Click here for additional data file
Genes (22): CD59, CSF1R, CYP4F3, DACH1, ERBB3, GNLY, GSS, GZMM, IARS1, ITGAM, KIR3DL3, LAMP2, LONRF3, MAPK7, MSR1, NTRK1, NUDT9, PELO, PTGS1, RAB27B, SP100, TMED2

Column: Table_1.xls-Sheet1-TCL1A
Caption: cell types in the tumor microenvironment based on the validated gene signature matrix ( **Supplementary Table S1**)  Click here for additional data file
Genes (22): CD6, CTSS, DAPK2, ENG, F11R, GPT2, HAPLN3, IFITM2, ITK, KIT, KLHL7, LILRB5, MME, PARVG, PLEK, PPARG, RARA, RBMS3, REPS1, SH2D6, SIGLEC1, TXNIP

Column: Table_1.xls-Sheet1-AKNA
Caption: cell types in the tumor microenvironment based on the validated gene signature matrix ( **Supplementary Table S1**)  Click here for additional data file
Genes (21): ADGRE3, CD68, FCAR, G0S2, GZMA, IFI16, ITGB1, KIF11, KLRG1, KRT80, PREP, PRSS23, PSAP, RNF125, RNF128, SCG2, STAP1, SYNM, TNIP2, VSIG4, VWA5A

Column: Table_1.xls-Sheet1-ARHGAP25
Caption: cell types in the tumor microenvironment based on the validated gene signature matrix ( **Supplementary Table S1**)  Click here for additional data file
Genes (20): ABCA1, CAVIN2, CD7, CYRIA, DPP4, GZMH, HSPA4, IGF1, ITGB2, KNTC1, LAMC1, LIME1, MAOB, PTGER2, PTGIR, RAP1GAP, SIGLEC1, SLC25A37, TAGAP, TMPRSS3

Column: Table_1.xls-Sheet1-CCL21
Caption: cell types in the tumor microenvironment based on the validated gene signature matrix ( **Supplementary Table S1**)  Click here for additional data file
Genes (20): ABCB1, CARD9, CD96, FASLG, GATA3, GZMK, HSPB6, ITGA2B, KLF5, LCORL, LRRC32, LTK, MPO, NUF2, PDE4B, PTGES2, SIGLEC14, ST8SIA4, TNFRSF11A, ZCCHC2

Column: Table_1.xls-Sheet1-CD27
Caption: cell types in the tumor microenvironment based on the validated gene signature matrix ( **Supplementary Table S1**)  Click here for additional data file
Genes (20): ADAMTS12, BIRC5, CFHR3, CPPED1, FCGR1A, GABARAP, HLA-DQA1, IL2RB, ISM2, LMNB1, LSP1, MC5R, MS4A6A, NFKBIA, PRC1, PRG2, S100A8, SIGLEC6, STAB1, TOX4

Column: Table_1.xls-Sheet1-CD38
Caption: cell types in the tumor microenvironment based on the validated gene signature matrix ( **Supplementary Table S1**)  Click here for additional data file
Genes (17): ANK1, BLVRB, CCL3L1, CDC25C, CHRM3, FN1, GPX1, ITIH2, LCK, MICA, NDUFB9, PSAT1, S100A9, SETD7, SLC24A3, TAL1, UBA52

Column: Table_1.xls-Sheet1-CLEC17A
Caption: cell types in the tumor microenvironment based on the validated gene signature matrix ( **Supplementary Table S1**)  Click here for additional data file
Genes (17): ANKRD22, CDC7, CLEC7A, FSTL1, KDM4C, KRT23, MPL, MPZL1, NCAM1, PKM, PTGS1, RGS1, S100A12, SIK1, SLC26A6, TFEC, ULBP1

Column: Table_1.xls-Sheet1-CLEC9A
Caption: cell types in the tumor microenvironment based on the validated gene signature matrix ( **Supplementary Table S1**)  Click here for additional data file
Genes (16): B3GALT2, CENPF, COL23A1, DCSTAMP, FABP1, FUCA1, KIR2DS4, NCR2, NKG7, PPM1H, PROK2, RTKN2, SFXN3, SLC22A4, TIPIN, TRIB2

Column: Table_1.xls-Sheet1-CLECL1
Caption: cell types in the tumor microenvironment based on the validated gene signature matrix ( **Supplementary Table S1**)  Click here for additional data file
Genes (16): BST1, CAMTA1, COL4A4, CXCR6, FABP5, GBP3, HLA-DMB, KIRREL3, LMAN2L, NRP1, PIK3IP1, RALB, SAMSN1, SIRPG, TPK1, TPSB2

Column: Table_1.xls-Sheet1-HLA-DOB
Caption: cell types in the tumor microenvironment based on the validated gene signature matrix ( **Supplementary Table S1**)  Click here for additional data file
Genes (16): CCR9, COL5A3, DHFR, DYSF, FADD, GLS2, HLA-DPA1, PDCD1LG2, PDXK, PTRH2, RETNLB, SDCBP, SELL, SLC18A2, SMAD4, UQCRB

Column: Table_1.xls-Sheet1-Unnamed_25
Caption: cell types in the tumor microenvironment based on the validated gene signature matrix ( **Supplementary Table S1**)  Click here for additional data file
Genes (14): CD40, CH25H, DAB1, EVI5, GRB2, MFAP3L, NFATC2IP, PDCD6, RNF141, STX4, TAL1, TIMM13, TRAT1, USP9Y

Column: Table_1.xls-Sheet1-Unnamed_26
Caption: cell types in the tumor microenvironment based on the validated gene signature matrix ( **Supplementary Table S1**)  Click here for additional data file
Genes (14): CD1A, CRISPLD2, DLEU7, GSTA4, LST1, MICB, MINPP1, PRDX1, PTGDR2, SEC14L1, TPSAB1, TRADD, WIPF1, ZAP70

Column: Table_1.xls-Sheet1-Unnamed_27
Caption: cell types in the tumor microenvironment based on the validated gene signature matrix ( **Supplementary Table S1**)  Click here for additional data file
Genes (13): BCL2, CD1B, DOC2B, HELLS, IFT80, KIR2DL1, MSRB1, RAE1, RPS24, SCG2, SIGLEC5, VIM, ZCRB1

Column: Table_1.xls-Sheet1-Unnamed_28
Caption: cell types in the tumor microenvironment based on the validated gene signature matrix ( **Supplementary Table S1**)  Click here for additional data file
Genes (11): CD1C, CDC5L, EMP1, EMP3, IL26, KIR2DL3, MLPH, RAET1E, RPS7, TNFRSF10C, XRCC6

Column: Table_1.xls-Sheet1-Unnamed_29
Caption: cell types in the tumor microenvironment based on the validated gene signature matrix ( **Supplementary Table S1**)  Click here for additional data file
Genes (10): CALB2, CD1E, CD300LF, F12, FGF18, KIR3DL1, LAIR2, MGAM, RPS9, SIGLEC7

Column: Table_1.xls-Sheet1-Unnamed_30
Caption: cell types in the tumor microenvironment based on the validated gene signature matrix ( **Supplementary Table S1**)  Click here for additional data file
Genes (9): ABCG2, ABTB1, CREB5, DBNL, FURIN, FUT5, KIR3DL2, SIGLEC6, SIGLEC9

Column: Table_1.xls-Sheet1-Unnamed_31
Caption: cell types in the tumor microenvironment based on the validated gene signature matrix ( **Supplementary Table S1**)  Click here for additional data file
Genes (8): CCL13, FZR1, GAB3, HS3ST2, KLHL21, NCR1, TECPR2, TYRO3

Column: Table_1.xls-Sheet1-Unnamed_32
Caption: cell types in the tumor microenvironment based on the validated gene signature matrix ( **Supplementary Table S1**)  Click here for additional data file
Genes (5): CHST12, FOSL1, GAGE2C, GATM, PHRF1

Column: fonc-13-947364.nxml--Gene_markers
Caption: investigated the correlation between various functional T cells and TOMM34 expression. As shown in **Table 2**  Correlation analysis between TOMM34 and gene markers of distinct types of T cells in TIMERP valueTBX21TNFSTAT1STAT4IFNGHAVCR2CD4BHLHE40CXCR3STAT6STAT5AFOXP3CCR8TGFB1IL2RATNFRSF9CX3CR1FGFBP2FCGR3ACCR7SELLDUSP4GZMKGZMACD69CXCR6MYADMIL7RLAYNLAG3CXCL13
Genes (31): BHLHE40, CCR7, CCR8, CD4, CD69, CX3CR1, CXCL13, CXCR3, CXCR6, DUSP4, FCGR3A, FGFBP2, FOXP3, GZMA, GZMK, HAVCR2, IFNG, IL2RA, IL7R, LAG3, LAYN, MYADM, SELL, STAT1, STAT4, STAT5A, STAT6, TBX21, TGFB1, TNF, TNFRSF9
